Paper: PMC12254391
Source: Rummagene, which extracts columns of genes from supplementary tables. Genes are given as human symbols even where the study used another organism, and not in the table's order.

Column: 41598_2025_8960_MOESM5_ESM.xlsx-Suppl_Table_6_DEG-Supplemental_Table_6_Differentially_Expressed_Genes_DEG_between_siRNA_DLX4_and_siRNA_control_n_3_RA_FLS_cell_lines_per_treatment_group; 41598_2025_8960_MOESM5_ESM.xlsx-fig-Supplemental_Table_6_Differentially_Expressed_Genes_DEG_between_siRNA_DLX4_and_siRNA_control_n_3_RA_FLS_cell_lines_per_treatment_group
Genes (1671): DACT3, ANKRD49, GMFB, IFFO2, FZD8, RALGPS2, VGLL3, DGAT2, CLASP2, WIPI2, RMND5B, CDT1, TGIF1, PIGC, ZNF25, EMP2, PCNA, OGFRL1, RAB15, GALC, CLDND1, GNB4, ZNF367, SLC38A2, LIMS1, NUF2, NFKB2, SLC25A6, MARCHF2, SV2A, SLC7A8, PLEKHG2, WASL, N4BP1, MRS2, IFT56, GFM1, ZNF347, NLGN1, MRTFB, FERRY3, PXN, POLR3D, HERPUD1, DCK, S1PR2, GTF2F1, GLRX, PHF19, ESCO2, SAT1, MINPP1, PRKAR2A, SLC6A9, INSIG1, RFC3, TMEM200B, PPM1H, ABT1, SLC43A3, SIPA1L3, CCDC137, PRPS1, SAP130, SRA1, PNRC1, CDK4, ITGA3, RUNX2, FGFR1, SLC10A3, STX3, OAS1, SMC4, CPEB2, CD44, SYNJ2, KCNB1, WHRN, SHMT1, WWTR1, PGM5, HYCC2, ECT2, KIF18A, TMEM97, DDIT4, MGLL, KDM1B, GPRIN1, BDKRB2, ZNF470, ATP2A2, ZNF605, SLC36A1, CPEB4, NFATC2IP, NKAPD1, GSTCD, CENPL, ZKSCAN8, PABPC4, P2RY6, WDR37, PLIN2, EPDR1, NDC1, DIXDC1, SORBS2, PREB, PITPNM3, ERCC1, TCF7, RIC8A, GINS2, CDCA3, CANT1, PPP1R3B, ARHGAP32, COX18, UBE2K, NRIP3, MYSM1, MEDAG, RCCD1, RNF138, FOXQ1, VPS37B, AKR1C1, DYRK1A, TIMELESS, HMMR, USP33, FANCI, PPP2R1B, FKBP15, MPI, GAB1, MIS18BP1, XRCC3, DOCK5, RBMX, MMP14, GAREM2, PTPRG, FCHO2, TRIQK, DUSP11, LBH, DTL, PARP11, ARHGEF5, PARD3B, WNT9A, HS6ST1, PSMB2, PDPR, UBE2S, ERC1, CIP2A, EIF2AK4, DCP2, FERMT1, POLR3E, SEMA3A, EML1, HAS3, RTN3, SLC5A6, STX6, NAPG, ANLN, CLSPN, PTPRM, AP3M1, ADORA1, EIF4EBP2, GABARAPL2, PAPOLG, SLC22A23, FANCC, MARCHF8, GTF2A2, ACO2, CARD8, ACSL3, BRIP1, POLQ, TAB3, CDC42EP3, CEP44, SNAP23, FLYWCH1, PHC3, ATAD2, RRM2, ALDH1B1, EGLN1, ARHGEF1, ELFN1, NPR3, YIPF4, SPTLC3, API5, SPC25, ARID3A, MXD1, ACTR1A, CPA4, PMAIP1, INCENP, GEM, EZH2, IGFBP4, PRC1, FBXO10, ADAMTS12, NEMP1, FICD, PTGIS, SLC7A1, MSC, GLUL, BET1L, PLPBP, SH3BP4, IDH1, BSDC1, DBF4, SLC12A6, BRCA2, DNAAF9, SECISBP2L, GRB10, GK5, LYPLA1, TYK2, TMEM33, MARK3, POLA2, PDGFA, MAPRE2, PARP1, PEDS1, SERPINE2, TRMT61A, SMAD4, STARD5, TSC22D4, LNPEP, FLG, CYC1, FOXM1, CMKLR1, KLHDC2, LARP4, TRAF7, HSPB7, GINS4, SLC8A1, TBC1D16, KCNE4, MEST, SEMA3C, PAFAH1B1, LMBRD1, SCML1, RHOT1, KCTD5, EMILIN1, ZMYM1, C19orf12, ARRDC3, KIF20B, DDX24, TRIB3, SNRPD3, SNX29, ADORA2B, TUBA4A, NEO1, TMEM106A, UNKL, MTMR9, TSPAN14, YBX1, ARFGAP2, IL10RB, IRAK2, PCLAF, GTF2A1, TRAM2, CYB5B, SYNE2, FKRP, HMGCS1, COL5A3, POLH, TCTA, APPBP2, TSNAX, PRR11, NOL6, RNF40, DUSP7, TICRR, ZDHHC9, BIRC2, ADAM17, RRM1, ZNF395, TRERF1, RIPOR2, DEK, TRIM22, IQGAP3, NPRL3, MRPS7, NACC2, P3H1, MCM7, GSTM5, CIRSR, MAP3K2, FANCA, CDC20, TNRC6C, PTPRE, ARSI, CDC23, CDCA2, PCMTD2, FAM91A1, MT2A, PRR16, RHNO1, DCPS, C18orf54, RMDN3, PCYT1A, RIOK3, FGF2, CNOT9, CDCA5, CCNB2, TNFRSF10B, PER2, ZFAND6, ELL2, SIX2, CENPN, SPC24, RBMS1, GCLM, MAPKBP1, ATP8B1, MXD3, LAYN, FUBP3, GRAMD1B, ZC3HAV1L, SLC7A11, TNFSF15, KIAA1549L, SPRING1, MFAP3, ELK3, NAGA, SPTLC2, MGME1, PER3, ESR1, ATOSA, KLHDC3, TIPARP, HADHA, CDC45, GABARAPL1, AKT3, BCL2L13, SLC25A16, AXL, CACFD1, PLSCR4, PTCD3, LENG8, AGO4, FN3KRP, BAK1, AIDA, SERPINB2, ZNF134, CEP55, TLE3, TOM1L2, WSB1, SH3RF3, ILF3, ADAM12, IP6K1, EVI5, ADCY3, GALNT15, COPB2, VASN, KCNG1, POR, GDPD5, CASP3, M6PR, CDC42EP1, CENPH, RFWD3, ARFGAP1, ABITRAM, DUSP4, LYRM7, SESN1, NCAPG2, KIF24, MEF2D, NAP1L4, SFT2D2, ERRFI1, MAPKAPK2, GNPTAB, PTDSS1, PNMA8A, LMNB1, TUBB6, SLC9A8, ATP13A2, CDS2, CDC7, GLYR1, ASPM, EREG, MXI1, RUSC1, PTGES, LATS2, FRMD6, ATOSB, CDC14B, ACTN1, PCBP4, DPH3, TXNRD1, MAGT1, G3BP2, CDV3, CEBPB, DEPDC1, FBXO27, GTSE1, LRRC8C, CIT, MAMLD1, ELP2, CLCN7, WNT5A, VMA21, SIRT2, DYNC2I2, JOSD1, LRRC59, PPHLN1, TMEM39B, CAMK2D, TRIP10, SLC15A4, FBXL19, WDTC1, MCM8, DEPP1, DKC1, PIMREG, GOLGA1, SNX13, SLC26A11, DCLRE1B, LACC1, ACD, ERCC6L, CHIC1, SCN3A, XYLB, PRRX2, NECAP1, CMTM4, XRCC2, ELP5, BHLHE40, HBP1, DNMT1, APOBEC3B, DNAJC9, CHAC1, YPEL3, FAM171B, WASHC4, TRIM23, RNF4, ZBED4, STEAP1B, MEAK7, SEMA7A, CERK, CCDC15, BTRC, BLM, ARHGAP22, HNRNPA1, WDR62, CCN2, MAFG, ABL1, C1orf174, FAM8A1, SENP1, UBXN7, DIAPH3, AKR1C3, ASXL1, MAVS, PLPPR2, TTF2, GBP1, NUP62, SLC3A2, HMGN2, CENPK, KIF4A, MTHFR, KIAA1191, IFNAR1, CKAP2L, SHROOM3, CTDSP2, GFPT1, VEPH1, WARS1, RAB5A, ARHGAP12, BNIP3, LRRC57, RAB12, TACC3, SLC19A2, SC5D, PELI2, PRR14, UBQLN1, DVL1, RBL1, EDEM3, POLR3H, OGFR, PDE7B, DYNC1LI2, EDNRB, CCSAP, MAPK1IP1L, TSPAN2, GUCD1, NDE1, BIRC5, TMEM263, SPIN4, SYDE1, TNFRSF19, PYCR3, TRIP13, THBD, CBX7, OTUD3, EAF1, DNAJB9, KLHL28, BARD1, C6orf120, TUBE1, EDEM1, CLCN3, PPP1R13L, ARL4C, RAD51, PITPNA, GNA12, DYRK3, RNASEH2A, CNOT12, NDUFA1, ATOH8, ZNF740, MAP2K1, POLD1, FZD6, SKA1, PAFAH2, XBP1, GOLGA8A, RAD21, CAPN5, RBM6, PHLDB3, LHFPL2, CPNE3, RRAS2, TAOK2, POU6F1, PTPA, CDC50A, DPAGT1, WDHD1, IMPDH2, LIG3, E2F2, RCC1, ANKZF1, CCNB1, DHTKD1, SESTD1, AP1M1, DIRAS1, C6orf89, BRCA1, ZNF703, UBE2W, AMPD2, DTX3L, TOM1, INTS10, CEP164, UNC5B, ASIC1, IGF2BP3, TGFBI, RBFA, FZD1, CENPO, COL1A1, TPM3, SLC25A36, H2AX, STOM, ATXN7L3, TDG, ZDHHC15, PGF, PLAGL1, RMND5A, RITA1, OLFML2B, ITPRIPL2, TAX1BP1, CENPF, PTGFR, ADAMTS10, WWC2, ANKRA2, CAT, MAP1LC3B, THOC6, BAX, ISCA1, PEX19, CCNF, BTBD19, SH3BGRL2, PBK, TIMP3, NIBAN2, PCNT, CSPG4, ORAI2, CRACR2A, MYH10, BDP1, CDC5L, ZNF469, ADNP, FST, CPED1, JRK, NAA30, FAM3A, TAF13, PAQR8, RRM2B, SLC40A1, USF3, PLAU, TPX2, PDK2, PSCA, PRPS2, STX16, CENPA, KIF22, CAV2, UTRN, ZC3H4, ERO1A, PTGER2, ALS2, BTBD9, ALG10, FURIN, TSC22D3, CLPB, CLCN5, SNTB1, TYRO3, IBTK, EHMT2, MIDN, SPATA18, ZNF480, PPP4R2, TPCN2, NCAPG, WSB2, YRDC, MBD6, TIPE3, FBN2, ZNF251, CNTRL, KHNYN, PHF10, INIP, PLK4, NES, NOVA1, ZFYVE16, MOB1A, IL7R, TANC2, SMIM20, CHPF2, ORAI3, TSPYL2, P4HA1, EI24, DDX39B, EPB41L4A, GEMIN5, RGP1, MRNIP, RECQL4, RECQL, JAM3, CDK1, C12orf43, ZNF697, MON1B, SOX4, PURA, PNO1, ADAMTS1, BIN1, GJD3, GNA11, USP13, PXDC1, HERC4, MAPK6, CCSER2, EPB41L4B, DGCR2, SHMT2, DHX37, CSE1L, CCNL2, TEX2, AKAP11, TAP2, IGF2BP2, TPK1, FNDC3B, TBC1D2B, PLEKHA8, ASB1, PCYOX1, LRFN5, SLFN11, FBRS, MTMR4, ARSG, ALAS1, LRRCC1, SMC2, ATP6V1F, TTPAL, KNTC1, PCTP, FOXRED2, CDK2, CENPM, TAF5L, ELK4, GOLPH3L, RAVER2, WFS1, SLC38A5, CDCA7L, THBS1, IRGQ, TNPO1, LMNB2, KDELR1, POFUT2, PLAG1, SIRPA, ATP6V1A, CHEK1, NCAPH2, SENP5, SHC1, NCEH1, TRANK1, ZNF331, GMNN, SLC29A2, LURAP1L, FERMT2, PDLIM7, RNGTT, SAMTOR, TP53INP1, ATP10D, PHF1, DPY19L3, PLA2G15, EPG5, MARVELD1, ZFHX3, STK38L, DNAJB6, RNF14, PYGO1, WASF3, HIPK2, EDC3, C21orf58, VANGL1, DOK5, CPM, TMEM117, RRN3, BMAL1, DUSP3, EFCAB14, MCM6, RBPJ, NT5DC3, TMEM69, CENPU, CBX5, CDYL, NARF, DHX9, ARL6, TRUB1, TMPO, CCDC97, TCERG1, RAB18, IFRD1, SPAG5, NDRG1, PDE1A, ATF5, LRRC28, SERP1, EVI5L, ZFTA, SELENOI, PPIP5K2, UBR3, CCBE1, PTPRU, NCAPD3, DDIAS, NUDT15, E2F3, ARID4A, CARS1, SYNDIG1, CBX3, PLXNA4, SFXN3, FLOT2, WDR36, COL1A2, TOMM20, ZBTB18, DDX39A, FAM131B, GTF3C5, RING1, NSD2, PRDM2, PKP4, LCA5, ZWINT, NDC80, ITGB3, SLC4A8, CETN3, PSRC1, EMP1, RAB5B, TNFRSF10D, SEMA5A, FBXW4, ARHGEF2, BMP6, ERG, STAT3, UBE2C, SLC39A11, PKMYT1, DUSP6, EARS2, MXD4, SMG7, KLHL20, PAQR4, EMSY, HMOX1, STIL, SEC24C, INPP5A, RBM12, BIRC3, THRA, ZMYM5, CYB561D2, SRSF11, GPER1, NUP153, DMD, SSRP1, ATP2B1, GRIA1, CCNL1, CCDC8, RHOJ, CCN4, TGFB1I1, STK4, KCTD12, KIF18B, ABHD2, NLRX1, RNF141, DENND10, SFXN1, F3, CCDC18, BAZ2A, SSX2IP, BPGM, SMC1A, FES, ARIH1, C1GALT1, OSBPL3, RORA, C2CD3, CEP152, DENND6A, DTNA, MTPAP, H2BC21, MCM2, PTPN12, ZNF880, C1orf52, SLC35H1, PFAS, PPP2R1A, WBP2, SLC41A2, POLD3, HSPA4L, LPGAT1, ERAP1, ANO6, YWHAQ, ARCN1, TECPR2, MYO5A, MAF, CCND3, PRELP, ZGRF1, CACNB4, POLDIP3, ATP7A, PRELID3B, MARCHF4, ETS2, TXN, CNNM4, ISM1, KIF11, ANGPTL4, BAZ2B, UBE2H, AMMECR1, FBXO5, EZH1, RMI1, PRMT5, PCGF5, RB1CC1, CALCOCO1, DDX23, CYGB, CCDC171, THEM6, SEC31A, LRRC15, MCM3, DDX5, MDC1, MEOX2, SLC16A3, ATP6V0E1, GXYLT1, AKR1C2, TET3, NCAPD2, CD46, NFKBIZ, TARS1, ARNT2, ULK1, NARS1, AVEN, NEU1, TMEM167A, SLC7A5, ENO2, TMEM63B, SLC6A6, LSG1, ST8SIA1, SQSTM1, RIT1, CBX6, CHD8, DCBLD1, ZDHHC17, MOSPD2, GDF15, BLZF1, ARC, SLC25A32, DAAM2, MRPL57, GFPT2, YIPF6, PGAP6, MCM10, FIGNL1, MINDY2, KANK1, MKI67, ABI2, PITX1, CSNK1G1, CHIC2, ZER1, JMY, TINF2, CNRIP1, DNAJC21, TMEM216, MMS19, ARHGAP18, CYP1B1, FAM217B, ZDBF2, RND3, PJA2, VPS54, NABP2, GPR157, SYVN1, ADAT1, PLEKHB2, FGF5, GAL3ST4, TMEM39A, MCL1, STRADB, ACAN, FTL, ITGA5, CPEB1, SLC14A1, MEF2A, CHST3, JUNB, STMN1, SNX9, RAB21, RNF187, CS, TEAD4, NACAD, TBC1D20, NPHP3, PTAR1, ZW10, ZC3HAV1, RACGAP1, CD164, ARV1, ATP5PB, ITGA1, TLNRD1, SPOPL, BZW1, NEK2, BRWD3, TBC1D17, SFMBT1, CYTH2, OAS3, SGO2, TVP23B, BRI3BP, CAPN7, TFPI, XYLT2, NUSAP1, TIMP4, ITPKC, KCTD9, CLIP4, MPST, BUB1, RGL2, MYO9A, FSCN1, TADA2B, AKAP19, TCOF1, COPS3, CIITA, ADCY4, MAP2K3, KPNA2, GAS2L3, COPG1, SUN1, SYNE1, AK4, SYT7, CSGALNACT2, NCALD, KIF2C, NASP, AURKB, SENP2, NBR1, C1D, SKI, SEMA4C, DDX3Y, HIKESHI, KIF15, ARNT, TOMM34, CDC6, WTIP, MARCKSL1, INPP5E, GID8, EGR1, RCOR1, FANCG, CUEDC1, ACKR3, TUBB4B, CABLES2, CCDC6, CCNA2, LYPLA2, RPS6KA3, PTTG1, KIF14, SRM, RNMT, SLC19A1, SCD5, E2F8, PALS1, B3GALT6, FOXC1, PLEKHH3, YWHAE, MED21, AGFG2, FAM111B, TMED5, ASF1B, GIGYF1, KDELR2, CHFR, OSTM1, TLCD5, LDLRAP1, OSBPL11, ZNF28, PRR7, NIN, SNX2, ST6GALNAC4, TMCO4, SCML2, COL5A2, IFIT3, CNNM3, AKIRIN1, HAUS5, DNM2, CDC37, MYORG, LPIN2, HACD4, KIF23, NHSL3, MCM4, SESN3, PPP1R3D, ASAP1, PLOD2, SNED1, SH3BGR, DIPK2A, ADRB2, AP4E1, SLC23A2, KIFC1, PEG10, ZCCHC14, NACC1, KNSTRN, NUDT1, SERINC1, ABHD17B, FAM222B, PTMA, CARNMT1, NEURL1B, SSH1, SKP2, WIPI1, LARP1, GAB2, PAICS, RPP25, FAM199X, ZDHHC23, GTPBP1, XPO6, NUP43, ATF6, FTH1, HS3ST3B1, POLE, MAD2L1, NCAPH, LIG1, HK2, KCNN4, FHL1, ZNF618, HJURP, DECR1, TPP1, MTHFD1, CLUH, KNL1, INTS9, ELK1, XYLT1, BRMS1, ATP2B4, BTD, OSGEP, ZNF512B, TSKU, RAB3B, FAM193B, SCN2A, VPS36, WASF1, GPAT3, PSIP1, SLC39A13, PCMTD1, USP46, TTLL12, POLE3, JPT2, RHOQ, SLC25A13, NDUFC1, MYBL2, RAP2B, ZDHHC14, EFTUD2, CYTH1, VPS4B, ADGRB2, CTTNBP2NL, HEATR5B, SS18L1, ZBTB47, ARID4B, HIVEP3, ZNF783, ETNK1, QKI, TCFL5, PSD4, DHFR, XRN1, EIF4A2, NUP50, RTF1, FAR1, RFC2, CDC42EP4, EZR, ATXN1, SLC8B1, ZSWIM4, CCNG2, POLE2, KIRREL1, BUB1B, HELZ, ANKRD10, CLIP2, TNFRSF1B, SIAH2, TOB2, TERF2IP, HNRNPA0, VPS25, EXTL3, TCF19, RDH10, PPP1R15B, ELMOD3, MTCL2, FBXO32, TCF4, TRPC4AP, CARHSP1, SESN2, PPARA, CENPE, KIT, SIRT7, JCAD, SLC20A2, FAM180A, GABBR2, BTG1, PYCR1, BUB3, NEMP2, MORF4L2, BRAF, ENTPD4, TPM1, CDCA8, SOCS2, IREB2, ADCY6, MELK, TK1, SLC25A39, UHMK1, AGBL5, KLHL15, S1PR3, SLC30A1, HYAL2, ZNF677, NUDT4, MBOAT2, EBF1, CEMIP, BTBD3, SKIL, AMOTL2, SKA3, ACKR4, NREP, PCSK5, ORC1, CLDN11, AKAP8L, SIK3, BMPR1A, PLBD2, RNF213, DDI2, B4GALT1, GDI1, GARRE1, GINS1, ABTB1, FBXO28, CRAT, HASPIN, IL34, KPNA1, GRAMD2B, THAP4, PRDM4, SACK1D, HS3ST3A1, STS, LPP, TPM4, PPFIA1, PRIM2, PPP1CB, HAUS6, STK40, CKAP2, IL1RAP, LRRC8D, METAP1, MIS18A, FADS2, TMEM184B, QSER1, NUS1, BBX, SPRYD3, STK3, CDK6, TYMS, AP5Z1, DCTN5, DOP1B, SUV39H2, SCARA3, GEN1, ITSN2, RASA2, NUP205, PTGIR, ACTL6A, MOB3A, TTK, SEC24A, PPM1F, SLC25A22, NAXE, TRIM25, TRIM13, ADAMTS5, GRIPAP1, CREB5, PLEKHA1, AP5M1, BACH1, CENPI, GJC1, ACBD5, NOL11, ZFP36L2, TRIM59, PNMA1, ZFP36L1, TM9SF3, CHMP2B, DLGAP5, DAAM1, ATP6AP1, MED28, ARHGAP19, PLK1, SGPL1, SLC38A7, PDK1, YWHAH, C2CD2, SMIM29, CAPN2, TAB1, COL3A1, HS3ST2, ATXN7L3B, MAPK8IP3, ERN1, NPEPPS, RNF41, CDKN1A, TOP2A, IER3IP1, SLC29A1, FAM241A, POLR3G, HPRT1, KCTD2, VPS37A, TMEM201, PTPRA, SYT11, CDKN2B, SHANK2, ANKRD46, SMIM12, C4orf46, CHAF1B, TWF1, RMI2, ZNF791, YTHDC2, ATP11C, GRWD1, RARG, KLHL21, SLC2A3, ESM1, HIPK3, MRGPRF, PNMA2, PKN2, CLN8, MYO10, MICAL2, EYA2, ACOT13, LITAF, IER3, AFAP1L1, ST3GAL2, KLF3, GPRC5A, SOWAHC, CRK, AURKA, MOB1B, GCNT1, CLEC16A, REV3L, SCAMP1, NT5E, VEZF1, ASPH, UTP25, PRRG4, TROAP, ABRAXAS2, HMGA2, CYFIP2, TCF12, PSMC3IP, C6orf132, EHBP1L1, CXCL5, ENTREP3, ESPL1, ORC6, GALNT7, RBBP4, KLF13, PORCN, HNRNPL, IPO9, TMED10, CBFB, NKIRAS2, SECISBP2, CDKN3, FABP3, BPNT2, LIPA, RSPO2, CASP2, DGKQ, RCHY1, ITGA4, NUP58, TATDN2, FPGS, NIP7, MYD88, DCTPP1, TRAPPC14, DCTN4, KMT5A, RALY, KLHL24, CNOT6, ST7, PEA15, C6orf62, FOS, MRPL9, LMLN, DONSON, HELLS, PCDHB2, CCDC34, WDR19, THUMPD3, PURB, ADIPOR1, POLR1A, OGFOD1, DISC1, ARHGAP20, CYRIB, FANCD2, ADA, ZWILCH, RCE1, MCM5, ARHGAP11A, HECTD4, TSPAN11, FEN1, WDR76, ATG4D, MRAS, EEF2K, DDX60L, EXO1, COBLL1, ARMCX4, ADAM10, SHCBP1, FAM110A, KLF12, STEAP4, TBC1D1, BBS7, OPN1SW, OAF, CDKN2C, PSMD5, BAP1, ZCCHC24, TRIB2, SLC35B2, UBXN2A, HYOU1, HDAC3, ALPK2, LIFR, RAD54L, DCAKD, KIF20A, CREBRF, PLXDC1

Column: 41598_2025_8960_MOESM5_ESM.xlsx-Suppl_Table_6_DEG-Unnamed_1; 41598_2025_8960_MOESM5_ESM.xlsx-fig-Unnamed_1
Genes (1686): ARCN1, CPM, JRK, UNC5B, ZER1, RFC2, SLC6A9, FADS2, NES, CYB561D2, MYH10, EIF2AK4, PIMREG, MAPKBP1, IL7R, EZH1, FEN1, KDELR1, WASF1, ATP5PB, KIF18B, TPCN2, RORA, XYLT1, RIPOR2, ARID3A, CDK4, DHX37, MED21, EDEM1, FBXO10, DDIAS, YIPF6, EREG, SHC1, CCDC15, KIF18A, ERCC6L, PPP1R3B, PEDS1, ITGA4, VPS37A, SHMT2, PRAG1, PLXDC1, HMGCS1, C1orf52, WDR36, SKI, GEN1, ZNF28, PPM1H, SERPINE2, COL3A1, CLASP2, TIPE3, ITPKC, ARHGAP18, NBR1, PCMTD2, ARL6, JCAD, DPY19L3, TSPAN14, SLC25A32, FAM180A, NUSAP1, TUBA4A, DUSP3, MEF2A, PRIM2, FKBP15, TECPR2, MARK3, RAB15, SPATA18, BLM, CCDC8, HDAC3, PRPS2, PEX19, ZDHHC23, CENPL, GDPD5, STARD5, ARNT, NUP205, RAB18, ATP2A2, ARMCX4, SYT7, ADAT1, PPIP5K2, KCNE4, TRERF1, PFAS, EML1, KLHL20, PLOD2, ZFTA, GRWD1, BAK1, KNSTRN, PTGFR, PCNT, BIRC5, API5, MON1B, FANCG, AKT3, FOXC1, TAX1BP1, NCAPD2, ATAD2, SACK1D, POLR3H, C1orf174, WARS1, PLEKHH3, COBLL1, RMI1, CEBPB, PTPRE, WDR62, TPM1, MRTFB, TRIB3, B4GALT1, OGFOD1, SGPL1, AMOTL2, PDE1A, BRCA1, VPS4B, TOMM34, RACGAP1, TMEM106A, ELP2, POR, GIGYF1, DACT3, TAB1, LACC1, MCM4, RBMX, GAB2, ALS2, TFPI, ZNF618, CDCA8, CNTRL, BIN1, VPS37B, SPIN4, GLYR1, DNAJC21, POFUT2, TCTA, AKAP11, STEAP4, LRRC15, TERF2IP, PPP1R13L, BAZ2B, TRIP10, C4orf46, ZFP36L2, GRIPAP1, SLC30A1, SENP5, RHOT1, WWTR1, WASHC4, CLPB, KNTC1, ZDHHC14, MT-CO1, DNAJC9, SMIM12, TVP23B, ANKRD46, SCN3A, SLC9A8, DKC1, RAVER2, KIF23, DNAJB9, CCNB2, SRA1, DCPS, NSD2, UBE2H, P3H1, ATG4D, CMKLR1, TIPARP, SYDE1, NOVA1, TNFRSF19, APPBP2, STRADB, PPHLN1, SYNJ2, DIRAS1, ZNF703, CCBE1, MAPRE2, CENPE, SUV39H2, GAREM2, ANKRD49, CPEB2, SYNE1, CREBRF, STX6, LRRC57, DTX3L, PABPC4, ORC1, CBX3, PHC3, ARHGEF2, RITA1, EPB41L4A, SLC3A2, MRS2, KLHL15, SSX2IP, SPC24, CENPM, SNX29, NUP50, CALCOCO1, TEX2, STK4, CNRIP1, POLR1A, KIF2C, ZSWIM4, FAM171B, ADAMTS12, BAZ2A, JMY, NARS1, PAFAH1B1, KIF4A, GALNT7, INSIG1, TOB2, ANO6, GINS4, CAPN5, SLC22A23, BAX, WTIP, SOX4, USP46, MAPK1IP1L, DGKQ, SLC26A11, ARSG, ABI2, TMED10, EMP2, ATP7A, SNED1, RBMS1, ARIH1, ADRB2, MAP3K2, ORAI3, ADIPOR1, RNF138, TTPAL, EDNRB, LYRM7, MCM8, CLEC16A, CLUH, PLAG1, SENP1, POLE3, PURA, GPER1, WFS1, ATP6V0E1, RIT1, NAGA, SNX13, GFM1, AKR1C1, SOD2, MELK, TAF5L, RMDN3, IER3, PPM1F, ZGRF1, EPG5, DIXDC1, YWHAQ, SEMA4C, ESM1, CIRSR, IDH1, FGFR1, CDCA5, PTAR1, PTGES, DOK5, GFPT2, LDLRAP1, GLUL, MTHFD1, METAP1, GFPT1, SS18L1, EIF4EBP2, ISCA1, SESN3, STEAP1B, PTCD3, CDT1, BIRC3, TMEM33, SFXN1, IRGQ, GDF15, TRAM2, SLC29A2, QSER1, LATS2, CDKN2C, YWHAH, FABP3, LIPA, FSCN1, DDX52, LRRCC1, ITGA1, TPP1, MIS18BP1, KLF12, UBE2K, ACTN1, RNF4, KCNN4, SLC12A6, LBH, ELK4, CCDC6, RUNX2, RHOQ, HECTD4, KLF13, IFNAR1, BMP6, CIP2A, NCALD, CPEB4, RHOJ, PTPA, EXO1, CBFB, C18orf54, MGME1, PELI2, EI24, PGF, XYLB, ARC, PSCA, SPRYD3, BTG1, HS6ST1, ESR1, SC5D, GABARAPL1, ELK1, POLH, ALG10, PTPRA, FAM8A1, E2F2, TAF13, IGFBP4, RBFA, DDX5, PARP11, ACBD5, ZNF367, ARV1, CDC7, TMEM263, POU6F1, ERO1A, ARID4B, MAPK8IP3, TP53INP1, PPP1R15B, MTHFR, HNRNPL, RALGPS2, NDE1, SMIM29, RASA2, ALDH1B1, ATOSA, G3BP2, PLPBP, POLD1, SIK3, SERINC1, M6PR, MFAP3, PRRG4, NRIP3, PCSK5, RTF1, MT-ND4L, E2F3, LHFPL2, SCARA3, C6orf62, ANKZF1, SLC25A36, CDKN1A, ABTB1, CACNB4, BMPR1A, PDK3, BET1L, SLFN11, TOM1L2, GAS2L3, FLG, TARS1, PTPRM, TATDN2, PCLAF, C6orf132, ERRFI1, CDC20, CLCN7, FBXO5, TSPAN11, PTPN12, OAS1, RTN3, BSDC1, CSE1L, TBC1D17, PSMC3IP, ARFGAP1, KCTD5, CEP44, CARS1, OGFRL1, SHCBP1, MAF, CCDC97, CKAP2L, CD44, TWF1, XBP1, GPRIN1, PDPR, DCLRE1B, SLC8B1, ZNF347, LAYN, UBE2W, LMNB2, CDC42EP3, PRRX2, MT2A, SMC4, CAT, UTRN, EHMT2, GRB10, IGF2BP2, PTPRU, PCMTD1, AP3M1, ASPH, TDG, PURB, FICD, ZNF697, ADAM17, HYOU1, ESPL1, PITPNM3, CARD8, NUDT15, DCBLD1, COPG1, PTDSS1, DLGAP5, SYVN1, GTF2A2, CDC45, F3, HNRNPA0, CPNE3, C19orf12, ANLN, GID8, ARHGEF5, SESN1, C12orf43, ZKSCAN8, INPP5A, SLC4A8, ASF1B, SGO2, SLC20A2, ARSI, RBL1, WWC2, LIG3, CEMIP, OLFML2B, INPP5E, FTL, ARRDC3, CDC5L, KLF3, DDX60L, SELENOI, TMEM117, FANCA, PRC1, CPEB1, PKMYT1, GJD3, PRKAR2A, NECAP1, WHRN, ST7, NACAD, GBP1, NARF, ACOT13, CCN4, AP5Z1, EPB41L4B, ELL2, MYSM1, PLEKHG2, STX16, MIS18A, MT-CO2, DENND6A, NUS1, NKIRAS2, FAM110A, TRUB1, PREB, MRPL57, ZFAND6, PALS1, POLQ, CLN8, CHPF2, PIGC, CENPN, ITSN2, TMEM184B, STIL, RNF187, CYP1B1, PAICS, MINDY2, GTSE1, CENPH, TCOF1, SAP130, SLC15A4, C1GALT1, ATF6, ALAS1, SSH1, TRIM23, OSTM1, PER2, DEK, BTBD19, SPRING1, B3GALT6, RFWD3, ASPM, RMND5B, SHANK2, RAD51, BUB1, PPFIA1, WDTC1, ACKR4, SFMBT1, FZD8, GTF2A1, BRI3BP, CANT1, SLC19A1, SESTD1, PXN, EVI5, GMNN, ZNF677, RNMT, PTGER2, KDELR2, NOL6, MINPP1, ATP10D, TCFL5, CACFD1, ADCY3, PCTP, GEM, PYCR3, ILF3, FIGNL1, GXYLT1, MOB1A, AMPD2, FRMD6, IL34, RFC3, OAF, CRK, CENPF, CYC1, THBD, DDI2, TRIQK, ZNF791, CDS2, THAP4, RDH10, TRIM25, ZNF605, SAMTOR, DOCK5, RAD21, MEF2D, CCNA2, KIFC1, CS, CDKN2B, CCNB1, MT-CYB, FAM3A, TSC22D3, AGO2, STAT3, EFCAB14, ZDBF2, HASPIN, BRMS1, CENPO, HELZ, GABARAPL2, GAL3ST4, DHFR, MEST, CTTNBP2NL, CRACR2A, TET3, CENPU, SOCS2, ITGA5, CENPA, MKI67, FBN2, YWHAE, CDYL, SPAG5, EDC3, POLA2, POLDIP3, ST8SIA1, ASAP1, MCM5, RGP1, LMNB1, TSPAN2, AMMECR1, ENTPD4, MGLL, AKR1C2, MAP1LC3B, CNNM3, KIF22, IPO9, OSBPL11, EMILIN1, CCNG2, IQGAP3, GABBR2, PTGIS, MORF4L2, UNKL, TRIB2, EHBP1L1, PDGFA, KIF11, LPP, LRRC28, TLCD5, KHNYN, GCLM, HIPK3, TAOK2, BTBD3, PPARA, GOLPH3L, ADAM10, TMEM63B, VASN, MARCKSL1, FUBP3, MMP14, DCTN5, TYRO3, ACTL6A, RNF14, SLC43A3, C21orf58, NREP, NUP62, TBC1D16, CSNK1G1, DBF4, CXCL5, OSGEP, BTD, KLHDC3, CDC42EP4, TRAF7, EEF2K, SLC38A2, ARHGAP19, GRAMD2B, PNMA8A, CLCN5, MEDAG, NPR3, USP13, HNRNPA1, CYTH1, AP1M1, EMP1, SLC25A16, ARFGAP2, NABP2, PPP1CB, TBC1D2B, RHNO1, RCHY1, SECISBP2, MRPS7, TMCO4, TCERG1, COL5A2, TK1, KIF20B, HMGN2, SLC25A39, ATP6V1A, ZFYVE16, DHX9, FBXO32, DCTPP1, YBX1, PLA2G15, NCAPG, TCF19, SNX9, GMFB, NUF2, SNTB1, DVL1, STK38L, CCDC34, DAAM2, KANK1, RCCD1, GRAMD1B, SMIM20, CHEK1, SV2A, ST3GAL2, TNPO1, MT-CO3, SLC7A11, RNGTT, ELP5, GARRE1, SLC25A22, PBK, CSGALNACT2, ERAP1, HAUS5, EDEM3, BAP1, OTUD3, TPM4, MAPK6, TRIM13, TINF2, TRPC4AP, TCF4, COX18, WIPI2, RNF40, P4HA1, RRN3, ETS2, RBM6, FGF5, PSIP1, TGIF1, MT-ATP8, ZBTB18, SLC14A1, WNT5A, TMEM39B, PMAIP1, RALY, DUSP6, KNL1, PRPS1, IREB2, CAPN7, SMC2, OAS3, CDCA3, RAD54L, HMOX1, NAP1L4, ARHGAP11A, PRDM2, CLIP2, C6orf120, SIPA1L3, CIITA, ABL1, SLC25A13, SMG7, ZWINT, CCNL2, TROAP, MAP2K3, GOLGA8A, SLC10A3, TMEM39A, ABHD2, CHIC1, FLYWCH1, DMD, FERMT2, PSRC1, PHF10, QKI, CLIP4, EGR1, PHLDB3, NT5DC3, REV3L, ASB1, CEP152, ZW10, RARG, AGFG2, SLC7A1, BPNT2, TGFB1I1, NEMP2, PAQR4, BUB1B, WSB1, RMI2, DECR1, PRELP, YIPF4, MRPL9, FAM199X, RND3, SLC29A1, RNASEH2A, BUB3, BMAL1, CLCN3, GALNT15, ARHGAP22, GRIA1, SYNDIG1, NEURL1B, PORCN, FBXO28, DNAAF9, MT-ATP6, TSPYL2, ERN1, MAP2K1, CDC14B, FHL1, VPS54, TMEM167A, DNM2, STX3, PLEKHA8, SIX2, GOLGA1, DDIT4, COL1A2, TNFSF15, MBD6, EXTL3, MOB1B, ACSL3, UHRF1, NPRL3, HS3ST2, PER3, MT-ND4, SFT2D2, RPP25, MTCL2, SUN1, TNRC6C, RB1CC1, PLBD2, ZC3H4, MYO5A, RAB3B, ARHGAP12, CEP164, SLC25A6, DYNC1LI2, SH3BP4, XRN1, SLC38A5, ZC3HAV1, TSNAX, ATXN7L3B, EFTUD2, JAM3, TXN, ASXL1, XRCC3, HEATR5B, NFKBIZ, CDC37, TRIP13, H2BC21, LNPEP, CCDC137, ACKR3, HYAL2, FN3KRP, FLOT2, INTS10, PITPNA, PHF19, CDK1, PDLIM7, NKAPD1, TCF12, CHAC1, FOXM1, PDE7B, STOM, SEC22B, LIMS1, CTDSP2, ERC1, RBM12, AP4E1, TXNIP, PITX1, PLEKHA1, FANCC, DYRK3, IBTK, ANGPTL4, HSPB7, PCBP4, IRAK2, TSKU, PCYOX1, NUDT1, LENG8, PRELID3B, GSTCD, DNAJB6, NAA30, AURKB, RNF41, DGAT2, SMAD4, CRAT, ST6GALNAC4, NEMP1, ADAMTS1, SORBS2, CLDN11, LRFN5, VPS36, EZR, FAM193B, CARNMT1, OPN1SW, RAB12, DDX39B, DTNA, MTPAP, GINS2, BIRC2, KCNB1, EGLN1, LRRC59, NPEPPS, CD46, OGFR, C2CD2, ZDHHC17, SCML1, CYTH2, FOS, HADHA, GNPTAB, PRMT5, NAXE, CDKN3, RECQL, GALC, POLR3G, PDK2, LMLN, SEC24A, NDUFC1, KLHDC2, BBX, CENPK, PRDM4, NDRG1, GPR157, SAT1, THEM6, ZNF331, ISM1, MXD4, MRNIP, DDX3Y, NHSL3, SESN2, STMN1, TTLL12, MPI, HBP1, AKIRIN1, CCSER2, IFT56, ATOSB, TACC3, GPRC5A, MCM2, TOMM20, USF3, ZNF512B, CDC23, DEPP1, MTMR4, THUMPD3, NUDT4, LCOR, DDX24, PXDC1, FOXRED2, TPX2, MCM10, ESCO2, PSMB2, FZD1, PYCR1, TRAPPC14, ZNF740, WNT9A, DUSP11, MIDN, ADA, MAFG, TYMS, EMSY, LMBRD1, IGF2BP3, GNA11, PRR7, LYPLA1, SOWAHC, RMND5A, DUSP7, ATP8B1, VGLL3, SIAH2, STK40, CHD8, NDUFA1, SLC39A11, ZFP36L1, YTHDC2, ANKRD10, HPRT1, VEPH1, XYLT2, ARHGAP32, PCNA, ERG, RAB21, TUBB6, GNB4, ATOH8, DDX23, ADCY4, CHAF1B, ZMYM5, TXNRD1, SECISBP2L, SRM, MEOX2, RIC8A, KCTD9, MEAK7, INTS9, MTMR9, KLHL21, BHLHE40, PPP1R3D, DDX39A, BPGM, FGF2, BBS7, MMS19, GTPBP1, MAVS, DNMT1, PLK4, THRA, NASP, NT5E, MXD1, ZC3HAV1L, CYRIB, S1PR3, TMEM69, TYK2, AFAP1L1, TOP2A, IL10RB, TMEM201, SLC5A6, FAM222B, GDI1, EVI5L, TIMP3, CMTM4, NCEH1, SHMT1, RCE1, ECT2, ITGA3, ALPK2, SIRT7, AK4, RAP2B, BCL2L13, GSTM5, FNDC3B, PJA2, ARHGEF1, MARCKS, ZWILCH, PNRC1, CYGB, SENP2, UBE2C, HERPUD1, SLC39A13, TAB3, CHIC2, NLGN1, NACC1, EBF1, FES, KMT5A, SCD5, ARHGAP20, DONSON, NCAPH, DIAPH3, UBXN7, PRR14, SLC36A1, STS, ELMOD3, FTH1, DPH3, TNFRSF1B, JOSD1, NAPG, RIOK3, POLR3D, CDC42EP1, NCAPG2, UBXN2A, ZNF470, NFKB2, SLC8A1, ELFN1, ORC6, CASP3, SFXN3, NACC2, AURKA, KLHL28, DCTN4, PIGW, ABHD17B, PTGIR, DGCR2, HIPK2, FERMT1, EYA2, RNF213, EZH2, BTBD9, HELLS, ABT1, SSRP1, DCAKD, FAM131B, SPTLC2, TAP2, DPAGT1, ULK1, RECQL4, TNFRSF10D, CETN3, RSPO2, TBC1D20, KIF24, BNIP3, BTRC, RAB5A, SCN2A, TPM3, CDCA2, FCHO2, ACD, RNF141, MRGPRF, PCGF5, MYD88, AGBL5, ZNF134, TM9SF3, DIPK2A, DHTKD1, DAAM1, SYNE2, RPS6KA3, IMPDH2, DUSP4, MAD2L1, CHST3, UBE2S, WBP2, CKAP2, AVEN, UBR3, RBBP4, APOBEC3B, ZMYM1, LIG1, NLRX1, HYCC2, NEK2, ENTREP3, LRRC8D, PNMA2, MYO10, CCN2, ZNF480, ATXN7L3, CHFR, ZBTB47, CAMK2D, MXI1, KCNG1, LIFR, CCDC171, IFIT3, S1PR2, ARID4A, AXL, GTF2F1, AKAP8L, PPP2R1A, FBXL19, AKR1C3, GLRX, GINS1, ZNF880, TICRR, WDR37, ITGB3, DCP1A, SLC23A2, IFRD1, COL5A3, AP5M1, SH3BGR, RGL2, NDC80, ADCY6, PKP4, FOXQ1, VPS25, CPED1, MICAL2, MXD3, ENO2, OSBPL3, HIVEP3, KIF14, HMGA2, POLR3E, PRR11, WDHD1, RCC1, LURAP1L, TLE3, LARP1, GK5, MAGT1, ERCC1, GNA12, NEU1, CNOT6, CENPI, SERP1, SPTLC3, CERK, DOP1B, COPB2, ATF5, PEA15, EPDR1, LPIN2, ARNT2, FANCI, KDM1B, ZNF395, NUP58, RRM1, TPK1, EAF1, RRM2B, NEO1, TBC1D1, CABLES2, ASIC1, MPST, LRRC8C, ACTR1A, C2CD3, TLNRD1, SEC31A, FST, VMA21, ADAMTS10, DEPDC1, CCNF, KIF20A, SKIL, MYORG, RUSC1, CYFIP2, CIT, PLIN2, TSC22D4, AGO4, EARS2, CYB5B, BZW1, DENND10, P2RY6, YRDC, DYNC2I2, CBX6, LITAF, NIBAN2, KLHL24, FBRS, HAUS6, INCENP, ZDHHC9, NIN, ACO2, TADA2B, FERRY3, SLC2A3, PRR16, PAFAH2, TTK, SKA3, DISC1, DTL, USP33, SH3BGRL2, MCL1, BACH1, MOSPD2, SPOPL, CDC50A, MBOAT2, WIPI1, ABRAXAS2, WASF3, SLC35B2, PTMA, MARVELD1, ATP6AP1, TMED5, LSG1, BDKRB2, NPHP3, TRIM59, CUEDC1, KIRREL1, ETNK1, LYPLA2, CNOT12, ADORA2B, SLC19A2, SKP2, ZNF25, ITPRIPL2, HJURP, MCM3, WDR76, SQSTM1, KPNA1, PYGO1, GEMIN5, PPP4R2, PARP1, POLE2, RING1, CEP55, NIP7, SIRT2, SEMA7A, CCND3, CHMP2B, NUP153, PLK1, MDC1, CCDC18, ATP2B1, SEC24C, FPGS, MOB3A, ZCCHC24, CNOT9, SLC38A7, TRIM22, DCP2, SLC7A5, PNMA1, FAM217B, IFFO2, ZNF251, HACD4, FZD6, KCTD12, ATP11C, ATXN1, ZCCHC14, TGFBI, N4BP1, GAB1, MYO9A, FAM91A1, ADNP, SERPINB2, CARHSP1, INIP, PSD4, FANCD2, KPNA2, NCAPH2, TNFRSF10B, PLSCR4, VEZF1, C1D, SCML2, BRCA2, RCOR1, PTTG1, CD164, SEMA3A, GJC1, SLC6A6, THBS1, LPGAT1, BDP1, SIRPA, ZFHX3, KIAA1191, NFATC2IP, KIF15, KCTD2, CDCA7L, ADAMTS5, UHMK1, ANKRA2, BLZF1, TMPO, FKRP, CDV3, BRWD3, HSPA4L, SHROOM3, PARD3B, MAMLD1, TRMT61A, ACAN, ZDHHC15, SPC25, PAPOLG, THOC6, TOM1, SLC7A8, PNO1, HIKESHI, GCNT1, RAB5B, RRM2, PCYT1A, SLC41A2, WDR19, LCA5, CBX7, SYT11, CREB5, TRANK1, SRSF11, RBPJ, NUP43, SEMA5A, CBX5, E2F8, COPS3, ZNF469, MED28, TMEM97, ARL4C, EIF4A2, DCK, CLDND1, FBXW4, HAS3, SNRPD3, TEAD4, HS3ST3A1, GUCD1, TANC2, BARD1, GTF3C5, KIT, HS3ST3B1, SKA1, CAV2, TMEM216, COL1A1, TIMP4, CPA4, HMMR, SCAMP1, ATP2B4, PLEKHB2, VANGL1, PGAP6, NOL11, LARP4, AKAP19, CLSPN, PLAU, IER3IP1, SLC40A1, PAQR8, CDK6, HK2, AIDA, HERC4, ATP13A2, POLE, WSB2, SH3RF3, FURIN, PPP2R1B, PHF1, KIAA1549L, IL1RAP, YPEL3, UBQLN1, TIMELESS, SEMA3C, SMC1A, FBXO27, BRAF, TUBE1, PKN2, XPO6, PDK1, XRCC2, FAM111B, ATP6V1F, SNAP23, ADGRB2, ADAM12, STK3, DYRK1A, TTF2, CNNM4, WASL, FAR1, CSPG4, BRIP1, PSMD5, CAPN2, MYBL2, NDC1, ORAI2, MSC, PLXNA4, SLC35H1, MAPKAPK2, POLD3, MCM7, ZNF783, PCDHB2, CASP2, MCM6, TCF7, RRAS2, PEG10, CCSAP, ELK3, NCAPD3, JUNB, FAM241A, CDK2, ABITRAM, C6orf89, SLC16A3, H2AX, SNX2, ZBED4, PGM5, TUBB4B, CCNL1, MRAS, UTP25, ADORA1, GTF2I, CDC6, TMEM200B, PLAGL1, PTPRG, IP6K1
